Gene lists read by software from the paper's tables and supplementary files (Rummagene). Names were converted to human gene symbols, whatever the organism studied; row order is not kept.

Genes (1748): AAK1 AARS1 ABCB1 ABCD3 ABCF2 ABL1 ABLIM1 ABRAXAS1 ABTB3 ACACA ACACB ACAD11 ACADM ACBD3 ACE ACHE ACIN1 ACOT7 ACP2 ACSL1 ACSL3 ACTB ACTC1 ACTG1 ACTMAP ACTN4 ADA ADAR ADARB1 ADCK1 ADCK2 ADGRL3 ADNP ADNP2 ADPGK ADPRH ADSL ADSS2 AFF4 AFG3L2 AGO1 AGO2 AGO3 AGTPBP1 AHCY AHNAK AIFM1 AJUBA AK6 AKAP13 AKR1A1 AKR1B1 AKT1S1 ALB ALDH18A1 ALDH1L1 ALDH1L2 ALDH3A2 ALDOA ALKBH4 ALKBH5 ALOX5 ALYREF AMOT AMY2B ANKRD11 ANKRD50 ANKRD52 ANKS4B ANLN ANO1 ANXA1 ANXA2 AP1B1 AP1G1 AP2A1 AP2A2 AP2B1 AP2M1 AP2S1 AP3B1 APC APEX1 APMAP APOL2 APOLD1 APOM APOOL AR ARAF ARF3 ARFGAP1 ARG1 ARID1A ARID3B ARMC6 ARMC7 ARMC8 ARPIN ARRB2 ASCC3 ASXL1 ATAD2 ATAD3A ATAD3B ATG2A ATG2B ATG4B ATG5 ATG9A ATM ATP1A1 ATP1B3 ATP2A2 ATP5F1A ATP5F1B ATP5F1C ATP6V1A ATR ATRX ATXN2L ATXN3 AURKA AXIN1 AZGP1 B3GAT3 B3GNT2 BACH1 BAG3 BAG6 BAHCC1 BAIAP2L1 BANF1 BASP1 BAZ1A BAZ1B BAZ2A BCAR1 BCLAF1 BCOR BDH1 BECN1 BEND3 BLM BLMH BLZF1 BMS1 BOD1L1 BOLA1 BOP1 BPNT1 BRCA1 BRCA2 BRD3 BRD4 BRI3BP BRIP1 BRIX1 BSG BTBD7 BUB3 C11orf58 C1orf198 C1orf35 C1orf74 C4A C6orf120 C6orf89 C9orf72 CACTIN CAD CALCOCO2 CAMKK2 CAMSAP2 CANX CAPRIN1 CAPZB CASP10 CASP14 CASP4 CASP5 CAT CAV1 CBX3 CBX4 CBX5 CCAR2 CCDC6 CCDC7 CCDC71 CCDC86 CCER1 CCL5 CCNB1 CCND1 CCNT1 CCT2 CCT3 CCT4 CCT5 CCT6A CCT6B CCT7 CCT8 CD320 CD63 CDC42 CDC42SE1 CDC7 CDH1 CDK1 CDK11A CDK19 CDK7 CDK8 CDK9 CDKN2C CDSN CDX2 CEBPA CENPB CENPV CEP152 CEP170 CEP57 CEP63 CEP78 CEP89 CERS2 CERT1 CFL1 CFLAR CFTR CGAS CHAF1A CHD1 CHD4 CHD8 CHEK1 CHEK2 CHMP2B CHTOP CIAO3 CIAPIN1 CIDEC CIRBP CISD1 CIT CKB CKM CLCC1 CLDN1 CLGN CLINT1 CLNS1A CLOCK CLSPN CLSTN1 CLTC CMBL CNBP CNN3 CNP CNR1 CNST COIL COL1A2 COMMD4 COMT COPB1 COPG1 COPG2 COPRS COQ8A COQ8B CORO1B COX8C CPEB3 CPEB4 CPOX CPPED1 CPSF6 CRAMP1 CREBBP CREBL2 CREM CRISPLD1 CRK CRKL CRLS1 CRYAB CRYBB1 CRYGD CRYGS CSE1L CSN1S1 CSNK1A1 CSNK1A1L CSNK1D CSNK1E CSNK1G2 CSNK2A1 CSNK2A2 CSNK2B CSPG4 CSRP2 CSTA CSTB CSTPP1 CTCF CTNNB1 CTNND1 CTPS1 CTSD CTTN CTTNBP2 CXADR CXCR4 CYB561D1 CYB5A CYB5R1 CYB5R3 CYCS CYP19A1 CYP1A2 CYP20A1 CYP2A6 CYP2B6 CYP2C18 CYP2C19 CYP2C8 CYP2C9 CYP2D6 CYP3A4 CYP3A5 CYP51A1 CYSLTR1 DAB2 DACT1 DAXX DAZAP1 DBNL DBT DCAF13 DCD DCP2 DCTN2 DDA1 DDC DDHD1 DDOST DDX1 DDX10 DDX17 DDX18 DDX21 DDX24 DDX27 DDX39A DDX39B DDX3X DDX3Y DDX4 DDX42 DDX46 DDX47 DDX5 DDX50 DDX52 DDX56 DDX6 DEK DFFA DHCR24 DHDDS DHODH DHRS2 DHRS7 DHX15 DHX16 DHX30 DHX34 DHX9 DIAPH3 DIDO1 DIMT1 DIO2 DIO3 DKC1 DLG3 DLG4 DLGAP5 DNAH8 DNAJA1 DNAJB1 DNAJB2 DNAJC10 DNAJC7 DNM1L DNMT1 DNTTIP2 DOK3 DPH2 DPP4 DRD2 DRD4 DSC1 DSG1 DSP DSTN DTD2 DUT DVL1 DVL2 DVL3 DYRK1A DYRK3 EBF1 EBNA1BP2 EEF1A1 EEF1A2 EEF1D EEF1G EEF2 EFTUD2 EGFR EGLN1 EIF1AY EIF2AK2 EIF2S1 EIF2S2 EIF2S3 EIF3A EIF3D EIF3E EIF3F EIF3G EIF3M EIF4A1 EIF4A3 EIF4B EIF4G1 EIF4G2 EIF4G3 EIF6 ELAVL1 ELF2 ELL EMD EMG1 EMILIN2 ENO1 ENPP1 EP300 EPB41L3 EPCAM EPHA2 EPRS1 EPS15 EPS15L1 EPS8 ERGIC3 ERH ERLIN1 ERLIN2 ERO1A ESF1 ESR1 ESYT1 ESYT2 EWSR1 EXOC3 EXOC4 EXOG EXOSC10 EZH2 FAAH FABP5 FADS2 FAF2 FAM120A FAM162A FAM81A FAR1 FARSB FASN FAU FBL FBXO4 FEN1 FERMT3 FGB FGF12 FGF2 FGG FHL1 FHL3 FKBP8 FLNA FLNB FLT3 FMR1 FN1 FN3KRP FOSB FOSL1 FOSL2 FOXK1 FOXK2 FOXM1 FOXP1 FTSJ3 FUBP3 FUS FXR1 FXR2 FYB1 G3BP1 G3BP2 G6PD GAA GABARAPL2 GADD45A GALC GAPDH GART GATA2 GATAD2B GBA1 GCN1 GEMIN5 GGCT GID8 GIGYF2 GINS1 GLA GLI1 GLIPR2 GLOD4 GLRX3 GLUL GMDS GMPS GNAQ GNAS GNB1 GNB4 GNL3 GOLGA2 GOLGA8A GORASP1 GPATCH4 GPKOW GPS2 GRB2 GRIN2B GSDMA GSDMD GSK3B GSPT1 GSR GSTM3 GTF2H1 GTF2I GTF3C5 GTPBP4 GULP1 GUSB H1-10 H1-2 H1-3 H1-4 H2AC13 H2AC4 H2AX H2AZ1 H2AZ2 H2BC11 H2BC12 H2BC5 H3-3A H3C14 H3C4 H4C1 HACE1 HACL2 HADHB HAO1 HAX1 HCFC1 HDAC1 HDAC2 HDAC3 HDAC6 HDLBP HEATR1 HEMK1 HERPUD1 HEXIM1 HIP1R HIPK1 HK2 HLCS HLTF HMBS HMGB1 HMGCL HMGCR HMGN2 HMOX1 HNRNPA0 HNRNPA1 HNRNPA2B1 HNRNPA3 HNRNPAB HNRNPC HNRNPD HNRNPDL HNRNPF HNRNPH1 HNRNPH2 HNRNPH3 HNRNPK HNRNPL HNRNPM HNRNPR HNRNPU HNRNPUL1 HNRNPUL2 HOXA10 HOXA9 HOXB8 HPRT1 HRNR HSD11B1 HSD11B2 HSD17B12 HSD17B13 HSF1 HSP90AA1 HSP90AB1 HSP90B1 HSPA13 HSPA1A HSPA1L HSPA4 HSPA4L HSPA5 HSPA6 HSPA8 HSPA9 HSPB1 HSPB8 HSPD1 HSPH1 HTATSF1 HTR2A HTT IAH1 IAPP IARS1 IDH1 IDH2 IDH3A IDUA IFI16 IFIT5 IFNA2 IGF2BP1 IGF2BP2 IGF2BP3 IK IKBKB IKBKE IKBKG IL1B IL6 ILF2 ILF3 IMP4 IMPDH2 INKA2 INO80D INSR INTS3 INTS5 IPMK IPO9 IQGAP1 IQGAP3 IRS2 IRS4 ISYNA1 ITCH JAK1 JAK2 JMJD1C JMJD6 JPH2 JUP KANSL2 KAT6A KCTD10 KCTD12 KCTD17 KCTD5 KDM1A KDM2A KDM3B KDM5A KDM6B KDR KEAP1 KHDRBS1 KHSRP KIF11 KIF1C KIF2A KIF2C KIF4A KIF5B KIFC1 KIT KLF4 KLF7 KLHL28 KLK3 KMT2C KMT2D KNOP1 KPNA2 KPNB1 KPRP KRAS KRR1 KRT1 KRT10 KRT14 KRT16 KRT17 KRT2 KRT5 KRT6A KRT6B KRT73 KRT9 LALBA LAMP1 LANCL1 LANCL2 LARP1 LARP7 LARS1 LATS1 LAYN LDHA LDHB LEMD3 LETM1 LGALS1 LGALS3 LGALS8 LIAT1 LMNA LMNB1 LOC728743 LPIN1 LPO LRBA LRPPRC LRRC47 LRRC59 LSG1 LSM14A LSM4 LTA4H LUC7L3 LYPLAL1 LYRM7 LYZ MACIR MACROH2A1 MACROH2A2 MAEA MAGEL2 MAGI2 MAGI3 MAGOHB MAK16 MAN1B1 MANBA MAP1LC3A MAP1LC3B MAP3K15 MAP3K7 MAP4 MAPK1 MAPRE1 MAPT MARCKS MARCKSL1 MARK1 MARK2 MARK3 MARS1 MARS2 MAT2A MATR3 MAVS MBLAC2 MCCC1 MCCC2 MCM3 MCM4 MCM5 MCM6 MCM7 MDC1 MDH2 MDM2 MECP2 MED1 MED19 METTL1 METTL14 METTL15 METTL2B METTL3 MEX3A MFAP1 MFSD8 MGST1 MICALL2 MINDY1 MKI67 MKLN1 MLH1 MLLT3 MMP9 MMS19 MOAP1 MOCS2 MOGS MOK MON1B MOV10 MPHOSPH10 MPRIP MRE11 MRTFB MSH2 MSH6 MTDH MTERF1 MTHFD1 MTHFD2 MTOR MUSK MX1 MYB MYC MYH10 MYH9 MYL12B MYL6 MYO15A MYO7A NAB1 NACA NACC1 NAGK NAMPT NANOG NAP1L1 NARS1 NASP NAT10 NAT2 NBN NBR1 NCAPH NCCRP1 NCOA3 NCOA5 NDUFA9 NDUFS2 NECAP1 NECAP2 NEDD4 NEDD4L NEDD8 NEU3 NFE2L2 NFKBIL1 NHP2 NIFK NIP7 NKRF NKX2-1 NLK NLRP6 NOC2L NOL11 NOL6 NOLC1 NOM1 NONO NOP14 NOP16 NOP2 NOP56 NOP58 NOTCH1 NPM1 NPM3 NR1I2 NR3C1 NR4A1 NRAS NRDC NSD2 NSDHL NSF NSFL1C NSUN2 NUAK1 NUCKS1 NUCLEOLIN NUDC NUDCD2 NUDT5 NUFIP2 NUMA1 NUMB NUMBL NUP107 NUP153 NUP155 NUP205 NUP43 NUP50 NUP62 NUP98 NXN OAT OGT OPTN ORC2 OSBPL6 OSCAR OTUB1 OTUD5 OXA1L PABPC1 PABPC4 PABPN1 PAF1 PAICS PAIP1 PALLD PALS2 PAPOLA PARD3 PARG PARK7 PARP1 PARP15 PC PCBP1 PCBP2 PCCA PCCB PCK2 PCM1 PCMT1 PCNP PCNT PCNX1 PCNX3 PCYT1B PDCD11 PDCD2 PDCD2L PDCD6IP PDE12 PDE4D PDE5A PDGFRB PDHA1 PDHB PDIA6 PDK3 PDLIM5 PDX1 PDZD11 PDZD8 PEF1 PELI2 PELO PEPD PES1 PEX26 PFAS PFDN2 PFDN5 PFKFB1 PFKFB3 PFKP PFN1 PFN2 PGAM5 PGD PGGHG PGLS PGS1 PHAX PHB1 PHB2 PHF3 PHGDH PHKA2 PHYKPL PIGR PIK3R4 PIM1 PIP4K2C PITHD1 PKM PKP1 PKP3 PLA2G2A PLA2G6 PLAU PLCB3 PLCL1 PLD1 PLEKHA5 PLIN3 PLK1 PLPBP PLRG1 PLS3 PM20D2 PML PMPCB PNN POFUT1 POGZ POLD1 POLD3 POLDIP3 POLH POLM POLR1E POLR2A POMGNT2 POMK PON1 POR POTEF PPA1 PPA2 PPARA PPARGC1A PPARGC1B PPAT PPFIA1 PPIA PPIB PPIL2 PPIL4 PPM1B PPM1G PPP1CA PPP1R10 PPP1R15A PPP2CA PPP2R1A PPP2R2A PPP2R5D PPP3CA PPP4R3A PPP5C PRAF2 PRDX1 PRDX2 PRDX3 PRDX4 PREX1 PRICKLE1 PRKAR1A PRKDC PRKG1 PRKRA PRMT1 PRMT3 PRMT5 PRMT6 PRND PRNP PROM1 PRPF19 PRPF3 PRPS1 PRRC2B PRRC2C PRRX1 PRSS3 PSIP1 PSMA6 PSMB4 PSMC1 PSMC2 PSMC3 PSMC4 PSMC5 PSMC6 PSMD11 PSMD12 PSMD13 PSMD2 PSMD4 PSMD6 PSMD7 PSMD9 PSMF1 PSMG1 PTBP1 PTEN PTER PTGES3 PTGS2 PTK6 PTPMT1 PTPN1 PTPN11 PTPRC PTPRN PUM1 PUM3 PURA PWP2 PWWP2B PXN PYCARD PZP QKI RAB11FIP5 RAB12 RAB3GAP1 RAB3GAP2 RAB5C RAB7A RAB8A RACK1 RAD23B RAD50 RAD51AP1 RAE1 RALY RAN RANBP10 RANBP2 RANBP3 RANBP9 RANGAP1 RAPGEFL1 RAPSN RARA RARS1 RB1CC1 RBBP4 RBBP6 RBM10 RBM12 RBM14 RBM17 RBM20 RBM22 RBM26 RBM28 RBM3 RBM39 RBMX RBSN RCC2 RCL1 RCOR1 RELA RET RFC1 RFC2 RFC4 RFX2 RHOC RICTOR RIF1 RIGI RINL RIOK1 RIPK1 RNASE1 RNF103 RNF122 RNF126 RNF168 RNF4 RNF8 RNPS1 RPA1 RPA2 RPF1 RPF2 RPL10 RPL10A RPL11 RPL12 RPL13 RPL13A RPL14 RPL15 RPL17 RPL18 RPL18A RPL19 RPL21 RPL22 RPL23 RPL23A RPL24 RPL26 RPL27 RPL27A RPL28 RPL29 RPL3 RPL30 RPL31 RPL32 RPL34 RPL35 RPL35A RPL36 RPL37A RPL38 RPL4 RPL5 RPL6 RPL7 RPL7A RPL7L1 RPL8 RPL9 RPLP0 RPLP1 RPLP2 RPN1 RPS10 RPS11 RPS12 RPS13 RPS14 RPS15 RPS15A RPS16 RPS17 RPS18 RPS19 RPS2 RPS20 RPS23 RPS24 RPS25 RPS26 RPS27 RPS27A RPS3 RPS3A RPS4X RPS5 RPS6 RPS7 RPS8 RPS9 RRAGB RRM1 RRP1 RRP15 RRP1B RRP9 RRS1 RSKR RSL1D1 RTCB RTF1 RTF2 RTN1 RTN4 RTRAF RUNX1 RUNX2 RUNX3 RUVBL1 RUVBL2 RXRG S100A8 S100A9 S100B SACK1B SAE1 SAFB SAFB2 SAMD9L SAMHD1 SAP30BP SART1 SART3 SATB1 SCGB1A1 SCML2 SCRIB SDC4 SDHA SEC24C SEC62 SENP1 SENP2 SEPTIN6 SERBP1 SERPINA6 SERPINB1 SERPINB12 SERPINB3 SET SETD5 SF1 SF3A1 SF3A3 SF3B1 SF3B2 SF3B3 SF3B4 SFPQ SGPL1 SGTA SH2D4A SH3BP4 SHANK3 SHC1 SHROOM3 SIM1 SIN3B SIRT1 SLC12A6 SLC22A2 SLC25A11 SLC25A13 SLC25A23 SLC25A29 SLC25A3 SLC25A5 SLC25A6 SLC26A2 SLC35E2B SLC38A10 SLC3A2 SLC45A4 SLC47A1 SLC47A2 SLC4A1AP SLC9A6 SLCO1B3 SLK SLMAP SLU7 SLX4IP SMAP1 SMARCA1 SMARCA4 SMARCA5 SMARCAL1 SMARCC1 SMARCE1 SMC1A SMC2 SMC3 SMC4 SMPD1 SMU1 SMURF1 SNCA SND1 SNIP1 SNRK SNRNP200 SNRNP40 SNRNP70 SNRPA SNRPA1 SNRPB SNRPB2 SNRPD1 SNRPD2 SNRPD3 SNRPE SNU13 SNW1 SNX1 SNX8 SNX9 SOD1 SOX2 SP1 SPAG9 SPART SPATA13 SPATA18 SPATA7 SPDL1 SPEN SPN SPOP SPPL2B SPRY2 SPTLC1 SQSTM1 SRD5A1 SREBF1 SRP54 SRPK1 SRPRA SRRM1 SRRM2 SRSF1 SRSF10 SRSF2 SRSF3 SRSF5 SRSF7 SRSF8 SRSF9 SS18 SSB SSBP1 SSBP2 SSRP1 ST13 ST3GAL2 STAT3 STAU1 STEEP1 STING1 STON2 STRAP STRN STX12 STX5 STX6 SUB1 SUGP2 SUGT1 SUMO2 SUMO3 SUPT16H SURF6 SUSD1 SUV39H1 SUV39H2 SYK SYNCRIP SYNGAP1 SYNPO2 SYT1 SYTL1 TAC1 TAF15 TAF5L TAF6L TAF7 TAFAZZIN TAGLN2 TAMM41 TANC1 TANGO2 TAP2 TARBP1 TARDBP TASOR TASOR2 TAX1BP1 TBCB TBK1 TBL3 TCAF1 TCF20 TCOF1 TCP1 TDRD3 TEAD1 TEAD4 TECPR2 TES TF TFAM TFEB TFEC TFG TFRC TGM1 TGM3 TGM5 THOC2 THOC3 THOP1 THRAP3 TIA1 TIAL1 TICRR TIMM44 TIMM50 TIPRL TJP1 TK1 TLN1 TLR2 TLR4 TLR6 TMBIM4 TMEM120B TMEM170A TMEM263 TMEM33 TMPO TMX1 TMX4 TNFAIP1 TNKS TNKS2 TNPO1 TNRC6A TNRC6B TOLLIP TOMM20 TOP1 TOP2A TOP2B TOPBP1 TOR1AIP1 TOX4 TP53 TP53BP1 TPD52L2 TPR TPX2 TRA2A TRA2B TRAF2 TRAM2 TRAP1 TRIM21 TRIM23 TRIM24 TRIM25 TRIM28 TRIM31 TRIM33 TRIM5 TRIM56 TRMT1 TRPV3 TRUB1 TSLIG3A TTK TUBA1A TUBA1B TUBB TUBB2A TUBB2B TUBB4A TUBB4B TUBB6 TUBB8 TUBGCP6 TUFM TXN TXNL1 TYK2 U2AF1 U2AF2 UBA1 UBA2 UBA52 UBA6 UBAP2L UBB UBC UBE2A UBE2B UBE2C UBE2D1 UBE2D2 UBE2D3 UBE2D4 UBE2E1 UBE2E3 UBE2I UBE2J2 UBE2L3 UBE2N UBE2R2 UBE3A UBQLN1 UBQLN2 UBQLN4 UBTF UCHL1 UCHL3 UGT2B17 UGT2B7 UHRF1 UIMC1 ULK1 ULK2 UNC13B UNC45A UQCRC1 UROD UROS USH1C USH1G USP10 USP30 USP39 USP42 USP5 USP7 USP8 UTP14A UTP15 UTP18 UTP3 UTP4 UTP6 VANGL1 VANGL2 VARS1 VAT1 VCP VCPIP1 VDAC1 VENTX VGLL3 VIM VKORC1 VPS13A VPS13C VRK3 WAC WAPL WASL WBP2 WDR12 WDR18 WDR3 WDR36 WDR43 WDR46 WDR48 WDR70 WDR75 WDR91 WHRN WNK1 WNK3 WNT2B WNT3A WWP1 WWP2 WWTR1 XDH XRCC5 XRCC6 XRN2 YAP1 YBX1 YBX3 YTHDC1 YTHDF1 YTHDF2 YTHDF3 YWHAB YWHAE YWHAG YWHAQ YWHAZ YY1 YY1AP1 ZAR1 ZAR1L ZBP1 ZBTB33 ZBTB37 ZBTB9 ZC3H11A ZC3HAV1 ZDBF2 ZDHHC6 ZFP36 ZFP57 ZFP69 ZFP91 ZFR ZFYVE1 ZFYVE19 ZGRF1 ZHX3 ZNF138 ZNF175 ZNF207 ZNF260 ZNF275 ZNF292 ZNF317 ZNF318 ZNF320 ZNF324 ZNF326 ZNF384 ZNF428 ZNF516 ZNF526 ZNF587 ZNF589 ZNF592 ZNF598 ZNF618 ZNF644 ZNF688 ZNF746 ZNF77 ZNF785 ZNF792 ZNF846 ZNF862 ZRANB2 ZSWIM7 ZW10 ZXDC
Column: DataSheet2.xlsx-LLPS-Genes-Supplementary_Material-2_Liquid-liquid_phase_separation_gene_set

Genes (1055): AARS1 ABCB1 ABCD3 ABL1 ACACA ACADM ACE ACHE ACIN1 ACSL1 ACTB ACTC1 ACTG1 ACTN4 ADA ADAR ADNP ADSL AFF4 AGO2 AHCY AHNAK AIFM1 AJUBA AKR1A1 AKR1B1 AKT1S1 ALB ALDOA ALKBH5 ALOX5 ALYREF AMOT AMY2B ANKRD52 ANLN ANO1 ANXA1 ANXA2 AP1B1 AP1G1 AP2A1 AP2A2 AP2B1 AP2M1 APC APEX1 APOM AR ARFGAP1 ARG1 ARID1A ARID3B ARRB2 ASCC3 ASXL1 ATAD2 ATAD3A ATG2B ATG4B ATG5 ATG9A ATM ATP1A1 ATP1B3 ATP5F1B ATP6V1A ATR ATRX ATXN2L ATXN3 AURKA AXIN1 AZGP1 BACH1 BAG3 BAG6 BAIAP2L1 BANF1 BASP1 BAZ1B BAZ2A BCAR1 BCLAF1 BDH1 BECN1 BLZF1 BRCA1 BRCA2 BRD3 BRD4 BRIP1 BSG BUB3 C11orf58 C4A CAD CAMKK2 CANX CAPRIN1 CASP4 CASP5 CAT CAV1 CBX3 CBX4 CBX5 CCAR2 CCL5 CCNB1 CCND1 CCNT1 CCT2 CCT3 CCT4 CCT6A CCT8 CD320 CD63 CDC42 CDC7 CDH1 CDK1 CDK7 CDK9 CDKN2C CDSN CDX2 CEBPA CEP152 CERS2 CERT1 CFL1 CFLAR CFTR CGAS CHAF1A CHD1 CHD4 CHD8 CHEK1 CHEK2 CHTOP CIRBP CKB CKM CLDN1 CLOCK CLSPN CLTC CNR1 COL1A2 COMT COQ8A CPEB3 CPEB4 CPSF6 CREBBP CRK CRKL CRYAB CRYBB1 CRYGD CRYGS CSE1L CSN1S1 CSNK1A1 CSNK2A1 CSNK2B CSPG4 CSRP2 CSTA CSTB CTCF CTNNB1 CTNND1 CTSD CTTN CXADR CXCR4 CYB5A CYCS CYP19A1 CYP1A2 CYP2B6 CYP2C9 CYP2D6 CYP3A4 CYP3A5 CYSLTR1 DAB2 DAXX DBNL DBT DCAF13 DCD DCTN2 DDC DDX1 DDX10 DDX17 DDX18 DDX27 DDX39A DDX39B DDX3X DDX3Y DDX4 DDX42 DDX46 DDX5 DDX56 DEK DHX30 DHX34 DHX9 DIAPH3 DIDO1 DIMT1 DIO2 DKC1 DLGAP5 DNAH8 DNAJA1 DNAJB1 DNM1L DNMT1 DOK3 DPH2 DPP4 DRD2 DSC1 DSG1 DSP DSTN DUT DVL2 DVL3 DYRK1A EBF1 EBNA1BP2 EEF1A1 EEF1A2 EEF1D EEF2 EGFR EGLN1 EIF2AK2 EIF2S1 EIF2S3 EIF3D EIF3G EIF4A1 EIF4A3 EIF4B EIF4G1 EIF4G2 EIF6 ELAVL1 ELF2 ELL EMD EMG1 EMILIN2 ENO1 ENPP1 EP300 EPB41L3 EPCAM EPHA2 EPRS1 EPS15 EPS8 ERH ERLIN2 ERO1A ESR1 EWSR1 EZH2 FAAH FABP5 FADS2 FAM120A FAM81A FASN FEN1 FERMT3 FGB FGF12 FGF2 FGG FHL1 FLNA FLNB FLT3 FMR1 FN1 FOSB FOSL1 FOSL2 FOXK1 FOXK2 FOXM1 FOXP1 FTSJ3 FUBP3 FUS FXR1 FXR2 FYB1 G3BP1 G3BP2 G6PD GABARAPL2 GADD45A GAPDH GART GATA2 GATAD2B GBA1 GIGYF2 GINS1 GLI1 GLUL GMPS GNAQ GNAS GNB4 GNL3 GOLGA2 GPATCH4 GRB2 GRIN2B GSDMA GSDMD GSK3B GSPT1 GSR GTF2H1 GTF2I H1-2 H1-3 H1-4 H2AX H2AZ1 H3-3A HACE1 HAX1 HCFC1 HDAC1 HDAC2 HDAC3 HDAC6 HDLBP HEXIM1 HIP1R HIPK1 HK2 HLTF HMGB1 HMGCR HMOX1 HNRNPA0 HNRNPA1 HNRNPA2B1 HNRNPA3 HNRNPC HNRNPD HNRNPDL HNRNPH1 HNRNPK HNRNPL HNRNPM HNRNPR HNRNPU HOXA10 HOXA9 HRNR HSD11B1 HSD11B2 HSD17B13 HSF1 HSP90AA1 HSP90AB1 HSP90B1 HSPA1A HSPA4 HSPA5 HSPA6 HSPA8 HSPA9 HSPB1 HSPB8 HSPD1 HSPH1 IDH1 IDH2 IDUA IFI16 IFIT5 IFNA2 IGF2BP1 IGF2BP2 IGF2BP3 IK IKBKB IKBKE IKBKG IL1B IL6 ILF2 ILF3 IMP4 IMPDH2 INSR INTS3 IQGAP1 IQGAP3 IRS2 ITCH JAK1 JAK2 JMJD1C JMJD6 JUP KAT6A KCTD10 KCTD5 KDM1A KDM2A KDM3B KDM5A KDM6B KDR KEAP1 KHDRBS1 KHSRP KIF11 KIF2A KIF2C KIF4A KIF5B KIT KLF4 KLF7 KLK3 KMT2C KMT2D KNOP1 KPNA2 KPRP KRAS KRT1 KRT10 KRT14 KRT17 KRT2 KRT5 KRT6A LALBA LAMP1 LANCL1 LANCL2 LARP7 LATS1 LAYN LDHA LDHB LETM1 LGALS1 LGALS3 LGALS8 LMNA LMNB1 LPIN1 LPO LRPPRC LRRC59 LSM14A LTA4H LYRM7 LYZ MACROH2A1 MAGI2 MAP1LC3A MAP1LC3B MAP3K7 MAP4 MAPK1 MAPT MARCKS MARCKSL1 MARK3 MAT2A MATR3 MAVS MCCC1 MCCC2 MCM3 MCM6 MCM7 MDC1 MDH2 MDM2 MED1 METTL1 METTL14 METTL3 MEX3A MFAP1 MKI67 MLH1 MLLT3 MMP9 MOK MRE11 MRTFB MSH2 MSH6 MTDH MTHFD2 MTOR MX1 MYB MYC MYH10 MYH9 MYL12B MYL6 NAB1 NACA NACC1 NAGK NAMPT NANOG NARS1 NAT10 NBN NBR1 NCAPH NCOA3 NDUFA9 NEDD4 NEDD4L NEDD8 NFE2L2 NKRF NKX2-1 NLRP6 NOC2L NOL6 NOLC1 NONO NOP14 NOP2 NOP58 NOTCH1 NPM1 NPM3 NR1I2 NR3C1 NR4A1 NRAS NSD2 NSFL1C NSUN2 NUAK1 NUCKS1 NUCLEOLIN NUDT5 NUFIP2 NUMA1 NUMB NUP107 NUP153 NUP155 NUP205 NUP98 OAT OGT OPTN ORC2 OSCAR OTUB1 OTUD5 OXA1L PABPC1 PABPC4 PAF1 PALLD PALS2 PAPOLA PARD3 PARG PARK7 PARP1 PC PCBP1 PCBP2 PCK2 PCMT1 PCNP PCNT PDCD2L PDCD6IP PDE4D PDGFRB PDHA1 PDHB PDIA6 PDK3 PDLIM5 PDX1 PEPD PES1 PFDN5 PFKFB3 PFKP PFN1 PFN2 PGAM5 PGD PHAX PHB1 PHB2 PHGDH PHYKPL PIGR PIM1 PITHD1 PKM PKP1 PLA2G2A PLA2G6 PLAU PLCB3 PLD1 PLIN3 PLK1 PLRG1 PML PNN POFUT1 POGZ POLD1 POLDIP3 POLM POLR2A PON1 POR PPARA PPARGC1A PPARGC1B PPFIA1 PPIA PPIL2 PPM1B PPM1G PPP1CA PPP1R10 PPP2CA PPP2R1A PPP2R2A PPP2R5D PPP3CA PRDX1 PRDX2 PRDX3 PRDX4 PREX1 PRKAR1A PRKDC PRKRA PRMT1 PRMT5 PRMT6 PRNP PROM1 PRPF19 PRPF3 PRRC2B PRRX1 PRSS3 PSIP1 PSMA6 PSMC2 PSMC4 PSMC5 PSMD11 PSMD2 PSMD4 PTBP1 PTEN PTGES3 PTGS2 PTK6 PTPN1 PTPN11 PTPRC PUM1 PURA PWP2 PXN PYCARD PZP QKI RAB3GAP1 RAB5C RAB7A RACK1 RAD23B RAD50 RAD51AP1 RAE1 RALY RAN RANBP3 RANGAP1 RAPSN RARA RB1CC1 RBBP4 RBBP6 RBM10 RBM12 RBM14 RBM17 RBM22 RBM26 RBM28 RBM3 RBM39 RBMX RCC2 RCOR1 RELA RET RFC2 RHOC RICTOR RIF1 RIGI RIPK1 RNASE1 RNF126 RNF4 RPF2 RPL10A RPL11 RPL13 RPL14 RPL18 RPL19 RPL21 RPL22 RPL23 RPL27A RPL3 RPL30 RPL31 RPL32 RPL37A RPL38 RPL4 RPL6 RPL7 RPL7A RPL8 RPLP0 RPLP1 RPLP2 RPS10 RPS11 RPS12 RPS13 RPS14 RPS15 RPS15A RPS16 RPS17 RPS18 RPS19 RPS2 RPS20 RPS23 RPS24 RPS25 RPS27 RPS27A RPS3 RPS3A RPS4X RPS6 RPS7 RPS8 RPS9 RRM1 RSL1D1 RTCB RTF1 RTN1 RTN4 RTRAF RUNX1 RUNX2 RUNX3 RUVBL1 RUVBL2 S100A8 S100A9 S100B SAFB SAFB2 SAMHD1 SART1 SART3 SATB1 SCGB1A1 SCML2 SCRIB SDC4 SDHA SENP1 SERBP1 SERPINB1 SERPINB12 SET SF1 SF3A1 SF3A3 SF3B1 SF3B2 SF3B4 SFPQ SH2D4A SHC1 SIRT1 SLC22A2 SLC25A11 SLC25A13 SLC25A29 SLC25A5 SLC26A2 SLC38A10 SLC3A2 SLC47A2 SLC9A6 SLCO1B3 SLU7 SMAP1 SMARCA1 SMARCA4 SMARCA5 SMARCAL1 SMARCC1 SMARCE1 SMC1A SMC4 SMPD1 SMURF1 SNCA SND1 SNIP1 SNRNP200 SNRNP70 SNRPA1 SNRPB SNRPB2 SNRPD1 SNRPD3 SNRPE SNU13 SNW1 SNX1 SOD1 SOX2 SP1 SPDL1 SPEN SPN SPOP SPRY2 SPTLC1 SQSTM1 SRD5A1 SREBF1 SRPK1 SRRM2 SRSF1 SRSF10 SRSF2 SRSF3 SRSF5 SRSF7 SS18 SSB SSBP1 ST13 STAT3 STAU1 STING1 STRAP SUB1 SUGP2 SUGT1 SUPT16H SURF6 SUV39H1 SYK SYNPO2 SYT1 TAC1 TAF7 TAFAZZIN TAGLN2 TARDBP TAX1BP1 TBK1 TBL3 TCF20 TCOF1 TCP1 TDRD3 TEAD1 TEAD4 TF TFAM TFEB TFRC TGM3 THOC2 THOP1 THRAP3 TIA1 TIAL1 TICRR TIPRL TJP1 TK1 TLN1 TLR2 TLR4 TLR6 TMPO TMX1 TNKS TNPO1 TNRC6A TNRC6B TOLLIP TOMM20 TOP1 TOP2A TOP2B TOX4 TP53 TP53BP1 TPX2 TRA2A TRAF2 TRAP1 TRIM21 TRIM24 TRIM25 TRIM28 TRIM5 TRIM56 TRPV3 TTK TUBA1A TUBA1B TUBB TUBB2A TUBB2B TUBB4B TUBB6 TXN TYK2 U2AF1 U2AF2 UBA1 UBA6 UBB UBC UBE2A UBE2C UBE2D1 UBE2D3 UBE2E3 UBE2I UBE2L3 UBE3A UBTF UCHL1 UCHL3 UGT2B17 UHRF1 ULK1 ULK2 UNC45A USP30 USP39 USP5 USP7 USP8 UTP6 VARS1 VCP VDAC1 VENTX VGLL3 VIM VKORC1 WAC WAPL WASL WBP2 WDR3 WDR43 WDR46 WDR75 WNK1 WNT2B WNT3A WWP1 WWTR1 XDH XRCC5 XRCC6 XRN2 YAP1 YBX1 YBX3 YTHDF1 YTHDF2 YTHDF3 YWHAE YWHAG YWHAQ YWHAZ YY1 YY1AP1 ZBTB33 ZC3H11A ZFP36 ZFP91 ZFR ZFYVE1 ZHX3 ZNF207 ZNF292 ZNF384 ZNF592 ZNF598 ZNF644
Column: DataSheet2.xlsx-Theme_Genes-_intersection_genes-Supplementary_Material-2_Theme_gene_set

Genes (61): ABCB1 ACTB ALB ANO1 ANXA1 ANXA2 AURKA AZGP1 BASP1 CCNB1 CDK1 CKM COL1A2 COQ8A CRYBB1 CRYGD DIAPH3 DLGAP5 FAM81A FN1 FOSL1 FOXM1 GAPDH GINS1 H1-3 HOXA10 HOXA9 HSD11B1 IFI16 IGF2BP1 IQGAP3 KIF11 KIF2C KPNA2 KRT17 KRT5 LAYN LGALS1 LGALS3 MARCKSL1 MKI67 MX1 NR1I2 OSCAR PALLD PFKP PKM PLA2G2A PLAU PLK1 PRSS3 PTGS2 PYCARD RAD51AP1 RUNX1 RUNX2 SPN TK1 TOP2A UBE2C XDH
Column: DataSheet3.xlsx-Result_of_Correlation_Analysis-Supplementary_Material-3_Correlation_analysis_results

Paper: PMC12875940
